Paper: PMC10523012
Gene lists read by software from the paper's tables and supplementary files (Rummagene). Names were converted to human gene symbols, whatever the organism studied; row order is not kept.

Column: fimmu-14-1224129.nxml--cytokines
Genes (5): IL10, IL17A, IL22, IL4, IL9
